Paper: PMC7514049
Source: Rummagene, which extracts columns of genes from supplementary tables. Genes are given as human symbols even where the study used another organism, and not in the table's order.

Column: pgen.1008780.s003.docx-0-Gene_name
Caption: provided in the S1 Table. Details about the 10 overlapping genes are provided in **S2 Table**  Names and coordinates of 10 orthologous that are associated with both human height based on results from Wood et al. [9] and cattle stature based on results from Bouwman et al. [12].(DOCX)  Click here for additional data file
Genes (10): ADAM12, DIS3L2, DNMT3A, GATAD2A, GNA12, GNAQ, IGF2BP3, INSR, MAN1C1, VPS8

Column: pgen.1008780.s005.docx-0-Gene_name
Caption: in the S3 Table, and details about the 30 overlapping genes are provided in **S4 Table**  Names and coordinates of 30 orthologous that are associated with both human height based on results from Yengo et al. [10] and cattle stature based on results from Bouwman et al. [12].(DOCX)  Click here for additional data file
Genes (29): ADAM12, ADAMTS17, ADAMTSL4, AXL, CCND2, DAAM1, DIS3L2, FBN1, FNDC3B, GNA12, HABP4, IGF2BP3, INSR, LAPTM4A, MAN1C1, NCAPG, NELFA, NHEJ1, NSD2, PAPPA2, PELI2, PLEKHA6, RAP1GAP2, SIK3, SPRED1, SPSB4, SYN3, TBC1D16, TBC1D22A
